Paper: PMC5376502
Source: Rummagene, which extracts columns of genes from supplementary tables. Genes are given as human symbols even where the study used another organism, and not in the table's order.

Column: v1.xml-Table_3-SIRTs; v1.xml-Table_4-SIRTs
Genes (7): SIRT5, SIRT1, SIRT3, SIRT2, SIRT6, SIRT4, SIRT7
